Paper: PMC1175994
Gene lists read by software from the paper's tables and supplementary files (Rummagene). Names were converted to human gene symbols, whatever the organism studied; row order is not kept.

Column: gb-2005-6-7-r63.nxml--Yeast
Caption: looked for yeast genes encoding proteins with BLAST matches better than 1e-10 and identified 8**3**  Genes binding Hsf in both Drosophila and S. cerevisiaeACO1SSC1HSP60CCT3CCT6SSE1YDJ1CPR1CCT4SSA3SIS1YPT32MSS4RBF18CYC1MBF1AHA1FAA1AHP1SNX4FES1DRE2CST9
Genes (13): CCT4, CST9, AHSA1, HSPBP1, SNX4, CCT6A, ACO1, CIAPIN1, EDF1, HSPD1, CCT3, AQP9, CYC1
